Source: Rummagene, which extracts columns of genes from supplementary tables. Genes are given as human symbols even where the study used another organism, and not in the table's order.

Genes (10): TTK, RRM2, NCAPG, AURKA, DLGAP5, CDCA5, UBE2C, CDC20, BUB1B, MKI67
Column: medi-101-e32595.nxml--Gene
Caption: into Targetsacan to find relevant miRNAand improve the understanding of gene expression regulation (Table **1**)  A summary of miRNAs that regulate hub genesRRM2AURKATTKDLGAP5NCAPGUBE2CCDCA5MKI67CDC20BUB1B

Paper: PMC9803484
